Gene lists read by software from the paper's tables and supplementary files (Rummagene). Names were converted to human gene symbols, whatever the organism studied; row order is not kept.

Genes (6): CDKAL1, HHEX, IGF2BP2, KCNJ11, SLC30A8, TCF7L2
Column: zdb1440.nxml--Gene_variant

Paper: PMC2682678
